Paper: PMC5241085
Gene lists read by software from the paper's tables and supplementary files (Rummagene). Names were converted to human gene symbols, whatever the organism studied; row order is not kept.

Column: v1.xml-Table_2-Nr
Genes (6): C2, C4A, C7, C5, C3, C6
